Paper: PMC7406663 (part 1 of 2)
Gene lists read by software from the paper's tables and supplementary files (Rummagene). Names were converted to human gene symbols, whatever the organism studied; row order is not kept.

Column: Table_1.XLSX-Table1-Differentially_expressed_genes_between_males_and_females_in_tumour_TCGA_and_normal_GTEx_stomach_tissues; Table_1.XLSX-Table1-Unnamed_1
Caption: and 55 SBGs in the tumor, of which 32 were common (Figures 2A,C and **Supplementary Table S1**)  Click here for additional data file
Genes (94): ACSL1, AGFG2, AHSA1, ALDOB, ALG13, APOA1, ARSD, B4GALNT4, BAIAP3, CA5B, CD52, CD58, CD99, CDK16, CDK2AP2, CEL, CIMAP3, CMYA5, COL21A1, CPNE7, CPT1A, DDX3X, DDX3Y, EIF1AX, EIF1AY, EIF2S3, EIF5AL1, ERCC2, FAM53C, FBXL16, FBXW4, FGFR3, FUNDC1, GAL, GEMIN8, GNL1, GSTP1, GYG2, HMGCS1, HSPE1, IFNGR1, KDM5C, KDM5D, KDM6A, KIF26A, LIPE, LPCAT1, LRCH4, LRRC4, MED14, MGAT1, MS4A1, MSLN, MSMO1, MTHFD2, MVD, NLGN4Y, NUPR1, OFD1, PALM3, PLCD4, PNPLA4, PRDX1, PRKX, PUDP, RAD51C, RPS4X, RPS4Y1, SHISA6, SMC1A, SQLE, STARD3, STC2, STS, SYAP1, TM4SF4, TRABD, TRANK1, TRAPPC2, TRIB3, TTF2, TXLNG, UBA1, UGDH, USP9X, USP9Y, UTY, WDR54, ZBED1, ZFX, ZFY, ZNF296, ZNF711, ZRSR2

Column: Table_1.XLSX-Table2-Differentially_expressed_genes_between_males_and_females_in_tumour_TCGA_and_normal_GTEx_thyroid_tissues
Caption: and 55 SBGs in the tumor, of which 32 were common (Figures 2A,C and **Supplementary Table S1**)  Click here for additional data file
Genes (759): ABHD17C, ABHD3, ABTB1, ACADVL, ACSM5, ACTG2, ACTR2, ADAM8, ADAMTS4, ADAMTS9, ADCY7, ADGRL2, ADGRV1, AFG3L2, AGAP2, AGO4, AGPAT5, AHCTF1, AIG1, AKNA, AKR1C1, AKR1C3, ALDH9A1, ALDOC, ALG13, ALOX5, ALOX5AP, ALS2CL, ANAPC10, ANGPT2, ANKEF1, ANKS1A, ANKZF1, ANO9, ANXA7, AOAH, AP2A2, APBB1IP, API5, APOBEC3D, APOC1, ARHGAP30, ARHGAP31, ARHGAP45, ARHGAP9, ARHGEF1, ARHGEF7, ARID3B, ARL13B, ARL15, ARL4C, ARRB2, ARSD, ARSG, ASGR1, ASMTL, ATAD1, ATF6, ATIC, ATM, ATOH8, ATP6V1B2, ATP6V1D, ATPAF1, ATRAID, AVIL, B2M, B3GALNT1, B4GALNT3, BCCIP, BCL11B, BEX5, BIN2, BLNK, BMF, BMP4, BMPR2, BNC2, BPNT2, BRICD5, BRMS1L, BTBD1, BTN2A1, BTN2A2, BTN3A1, BTN3A2, BTN3A3, C11orf58, C11orf68, C16orf89, C1QA, C1QB, C1QC, C1orf162, C2CD4C, C3AR1, C5AR1, C8orf33, CA5B, CABLES1, CALCA, CALCOCO1, CAPRIN1, CARD11, CARD8, CASP6, CAT, CAV1, CAV2, CCDC14, CCDC69, CCDC88B, CCDC93, CCHCR1, CD163, CD2, CD247, CD37, CD3E, CD53, CD84, CD96, CD99, CDC14B, CDC27, CDC50A, CEACAM19, CELF2, CEMIP, CEP41, CES1, CETP, CFAP221, CFAP97, CHM, CHSY1, CHUK, CIBAR1, CIITA, CIMAP1B, CKMT2, CLDN1, CLDN15, CLEC2D, CLEC7A, CLIC6, CLN8, CLNS1A, CLUL1, CMTM6, COL14A1, COMP, COPS4, COPS8, COQ6, COQ7, COQ8A, CORO1A, CORO6, COX19, CPQ, CPSF2, CPT1A, CRACDL, CRYBG1, CSF1R, CST7, CTC1, CTDSP2, CTIF, CTNS, CTR9, CTSE, CTSS, CUX2, CXCL14, CYB5B, CYBB, CYCS, CYP27A1, CYTH4, CYTIP, DAGLB, DCTD, DDX21, DDX3X, DDX3Y, DDX50, DEF6, DENND1C, DFFB, DGAT2, DGKA, DHRSX, DHX29, DIMT1, DIO2, DMGDH, DNAJB9, DNASE1L2, DNM1L, DOCK10, DOCK2, DOCK7, DOK1, DOK2, DOK3, DPH3, DTWD2, DTX2, ECD, EDN3, EDNRB, EEF1AKMT1, EFCAB14, EFNB2, EGR2, EIF1AX, EIF1AY, EIF2AK4, EIF2S3, EIF3J, EIF4E, EIF4G2, ELAC1, ELOVL6, ENPP4, ENPP5, ERCC5, ERFE, ERLIN2, ERMP1, ETV1, EYA4, EZH1, EZH2, F5, FAM120AOS, FAM169A, FAM174A, FAM174B, FAM193B, FAM20B, FAM78A, FBXO36, FBXO46, FBXO48, FCER1G, FCGR2A, FCGR2B, FCGR3A, FCHSD1, FCMR, FERMT3, FGD2, FGD3, FGF13, FHIP1A, FHIP2B, FLCN, FMNL1, FNDC5, FOLR1, FOLR2, FRAS1, FRZB, FTO, FUCA1, FUCA2, FUNDC1, FXN, G3BP2, GAB3, GABBR1, GALNT10, GBP2, GBP5, GDPD5, GEMIN5, GEMIN8, GFM1, GFRA1, GLB1L, GOT2, GPAM, GPR183, GPR4, GPRIN3, GPSM3, GREM1, GRK2, GSDMB, GTF2A1, GTF2H3, GTPBP3, HAUS5, HAVCR2, HBA2, HCK, HCLS1, HDGFL3, HDHD2, HHIPL2, HINT3, HK3, HLA-A, HLA-B, HLA-C, HLA-DMA, HLA-F, HMGB2, HMGXB4, HNRNPM, HOMER1, HPS1, HSBP1L1, HSD17B12, HSPA13, HTRA3, ICA1L, IDH1, IGDCC4, IKZF1, IL10RA, IL2RB, IL2RG, IL3RA, IL6, IL6R, IL7R, IMPACT, INPP4A, INPP5D, INPP5J, INTS11, INTS3, INTS6L, IRF3, IRF5, IRF8, IRS2, IRX3, ITFG1, ITGA4, ITGAL, ITGAM, ITGAX, ITGB2, ITK, ITPRIP, JAML, JCHAIN, KCNAB2, KCNK13, KCTD21, KDM5C, KDM5D, KDM6A, KHDRBS2, KIF1A, KIF3B, KLHDC7A, KLHL21, KLHL6, KLHL8, KMT5C, KNTC1, KRT80, LAIR1, LAPTM5, LAT2, LCAT, LCP1, LEMD2, LILRB4, LIMD1, LMTK1, LPAR2, LPAR5, LPL, LRG1, LRRC37B, LSM5, LTB4R, LUZP1, LYST, LYZ, LZIC, MACROH2A2, MAGOHB, MAL, MANSC1, MAP3K7CL, MAP4K1, MAP6, MAP9, MAX, MCM4, MCMBP, MCU, MDH1B, MED25, MED4, MEST, MFAP3L, MICAL1, MID1, MKNK1, MLXIPL, MOXD1, MPST, MRPL42, MRS2, MS4A4A, MS4A6A, MS4A7, MSL3, MSR1, MT1H, MTMR6, MYCL, MYEF2, MYH11, MYO1F, MYO5A, MYO9B, MYOC, N4BP2L1, NAA15, NADSYN1, NAGK, NAP1L5, NAPSA, NARF, NBPF1, NCBP2, NCF2, NCF4, NCKAP1L, NDC1, NDUFA6, NEDD4L, NEIL1, NEMP1, NFASC, NFE2L3, NGFR, NIP7, NLGN4Y, NLRP1, NLRP2, NOL3, NOL4, NOLC1, NOMO1, NOVA1, NOX4, NPL, NSF, NSUN4, NUDT4, NUFIP1, OAZ2, OBSCN, OCEL1, OCIAD1, OFD1, OGA, OGDHL, OGT, OSCP1, P2RY8, PAFAH1B2, PAICS, PAK1IP1, PALS1, PAPPA, PARP15, PARVG, PAXIP1, PCED1B, PCSK2, PDE4D, PDE4DIP, PDK4, PDP1, PDXK, PDZD8, PECR, PELI2, PEX3, PGAP4, PGGHG, PGGT1B, PHGDH, PHLDB3, PIGK, PIGX, PIK3AP1, PIK3CD, PIK3IP1, PIK3R3, PIK3R5, PIM2, PKIG, PLAU, PLB1, PLCB2, PLCXD1, PLCXD3, PLEK, PLEKHF1, PLEKHF2, PLEKHO1, PLPP3, PLXDC1, PMM1, PNO1, PNPLA4, POFUT1, POGLUT3, POLE, PPARG, PPM1K, PPP1R13L, PPP1R14C, PPP2R3B, PRKAB2, PRKAR1A, PRKCB, PRKCZ, PRKX, PRPH2, PSTPIP1, PTAFR, PTPN11, PTPRC, PTPRG, PTPRN2, PTS, PUDP, PWWP3A, QRSL1, RAB2A, RAB40C, RABL3, RADIL, RAI1, RANBP17, RAP2B, RASA2, RASAL3, RASSF4, RBBP9, RBP5, RBPMS2, RCN2, RDX, RENBP, RETREG3, RGS1, RHBDF2, RHNO1, RHOBTB1, RIC8B, RIPOR2, RNASE6, RND1, RNF11, RNF135, RNF166, RNPEPL1, RPAP3, RPGRIP1L, RPL7L1, RPS4X, RPS4Y1, RSPO4, RTN2, RUBCN, RUVBL1, RWDD4, S100A13, SASH3, SCG5, SCOC, SDCCAG8, SDHD, SELE, SELENON, SELENOT, SELPLG, SEMA4B, SEMA4D, SEMA6C, SENP1, SEPHS1, SEPTIN6, SFMBT2, SFT2D2, SFXN3, SFXN4, SGF29, SGSH, SH3BP5L, SH3GLB1, SHISA3, SIAE, SIAH2, SIGLEC1, SIGLEC10, SLC11A1, SLC16A11, SLC16A9, SLC19A1, SLC1A3, SLC25A4, SLC25A6, SLC30A5, SLC30A9, SLC44A2, SLC44A4, SLC44A5, SLC49A4, SLC7A1, SLC7A7, SLFN13, SLITRK5, SMAP2, SMARCA1, SMARCE1, SMC1A, SNX30, SNX33, SP140L, SPG7, SPI1, SPP1, SRFBP1, SRPK1, SRRM3, SS18L1, SSX2IP, STAB1, STAT2, STAT6, STC1, STK17B, STK32C, STOM, STS, STX18, SUCLA2, SVIP, SYAP1, SYNDIG1, TAF13, TAX1BP1, TBC1D10C, TBC1D17, TBXAS1, TCEAL2, TCEANC, TCF7, TCIRG1, TCTN1, TESC, TFAM, TFAP2C, TFDP1, TFRC, TGIF1, THAP4, THBD, THEMIS2, TLR2, TMC8, TMEM185B, TMEM231, TMEM248, TMEM268, TMEM33, TMEM9B, TMIGD3, TMX4, TOP6BL, TOR1A, TOR1AIP1, TP53INP1, TRAF3IP3, TRAF5, TRAPPC13, TRAPPC2, TRIM11, TRMT6, TRNAU1AP, TRPM2, TSLIG3B, TTC19, TTC39B, TTC39C, TTPAL, TWSG1, TXLNG, TXNDC15, TXNRD3, TYK2, TYROBP, UAP1L1, UBA1, UBE2V2, UBFD1, UBQLN2, ULK3, UNC13D, UNC93B1, UPRT, USP9X, USP9Y, UTY, VARS2, VAT1L, VAV1, VBP1, VSIG10, VSIG4, VSTM4, WAS, WASL, WDFY4, WDR3, WDR91, WHRN, WNK2, YES1, YPEL3, ZAP70, ZBED1, ZBTB18, ZBTB34, ZBTB7C, ZCCHC12, ZCCHC2, ZDHHC5, ZFAT, ZFX, ZFY, ZNF133, ZNF182, ZNF224, ZNF266, ZNF525, ZNF581, ZNF582, ZNF682, ZNF7, ZNF75A, ZNF875, ZRSR2

Column: Table_1.XLSX-Table2-Unnamed_1
Caption: and 55 SBGs in the tumor, of which 32 were common (Figures 2A,C and **Supplementary Table S1**)  Click here for additional data file
Genes (758): ABHD17C, ABHD3, ABTB1, ACADVL, ACSM5, ACTG2, ACTR2, ADAM8, ADAMTS4, ADAMTS9, ADCY7, ADGRL2, ADGRV1, ADORA3, AFG3L2, AGAP2, AGO4, AGPAT5, AHCTF1, AIG1, AKNA, AKR1C1, AKR1C3, ALDH9A1, ALDOC, ALG13, ALOX5, ALOX5AP, ALS2CL, ANAPC10, ANGPT2, ANKEF1, ANKS1A, ANKZF1, ANO9, ANXA7, AOAH, AP2A2, APBB1IP, API5, APOBEC3D, APOC1, ARHGAP30, ARHGAP31, ARHGAP45, ARHGAP9, ARHGEF1, ARHGEF7, ARID3B, ARL13B, ARL15, ARL4C, ARRB2, ARSD, ARSG, ASGR1, ASMTL, ATAD1, ATF6, ATIC, ATM, ATOH8, ATP6V1B2, ATP6V1D, ATPAF1, ATRAID, AVIL, B2M, B3GALNT1, B4GALNT3, BCCIP, BCL11B, BEX5, BIN2, BLNK, BMF, BMP4, BMPR2, BNC2, BPNT2, BRICD5, BRMS1L, BTBD1, BTN2A1, BTN2A2, BTN3A1, BTN3A2, BTN3A3, C11orf58, C11orf68, C16orf89, C1QA, C1QB, C1QC, C1orf162, C2CD4C, C3AR1, C5AR1, C8orf33, CA5B, CABLES1, CALCA, CALCOCO1, CAPRIN1, CARD11, CARD8, CASP6, CAT, CAV1, CAV2, CCDC14, CCDC69, CCDC88B, CCDC93, CCHCR1, CD163, CD2, CD247, CD37, CD3E, CD53, CD84, CD96, CD99, CDC14B, CDC27, CDC50A, CEACAM19, CELF2, CEMIP, CEP41, CES1, CETP, CFAP221, CFAP97, CHM, CHSY1, CHUK, CIBAR1, CIITA, CIMAP1B, CKMT2, CLDN1, CLDN15, CLEC2D, CLEC7A, CLIC6, CLN8, CLNS1A, CLUL1, CMTM6, COL14A1, COMP, COPS4, COPS8, COQ6, COQ7, COQ8A, CORO1A, CORO6, COX19, CPQ, CPSF2, CPT1A, CRACDL, CSF1R, CST7, CTC1, CTDSP2, CTIF, CTNS, CTR9, CTSE, CTSS, CUX2, CXCL14, CYB5B, CYBB, CYCS, CYP27A1, CYTH4, CYTIP, DAGLB, DCTD, DDX21, DDX3X, DDX3Y, DDX50, DEF6, DENND1C, DFFB, DGAT2, DGKA, DHRSX, DHX29, DIMT1, DIO2, DMGDH, DNAJB9, DNASE1L2, DNM1L, DOCK10, DOCK2, DOCK7, DOK1, DOK2, DOK3, DPH3, DTWD2, DTX2, ECD, EDN3, EDNRB, EEF1AKMT1, EFCAB14, EFNB2, EGR2, EIF1AX, EIF1AY, EIF2AK4, EIF2S3, EIF3J, EIF4E, EIF4G2, ELAC1, ELOVL6, ENPP4, ENPP5, ERCC5, ERFE, ERLIN2, ERMP1, ETV1, EYA4, EZH1, EZH2, F5, FAM120AOS, FAM169A, FAM174A, FAM174B, FAM193B, FAM20B, FAM78A, FBXO36, FBXO46, FBXO48, FCER1G, FCGR2A, FCGR2B, FCGR3A, FCHSD1, FCMR, FERMT3, FGD2, FGD3, FGF13, FHIP1A, FHIP2B, FLCN, FMNL1, FNDC5, FOLR1, FOLR2, FRAS1, FRZB, FTO, FUCA1, FUCA2, FUNDC1, FXN, G3BP2, GAB3, GABBR1, GALNT10, GBP2, GBP5, GDPD5, GEMIN5, GEMIN8, GFM1, GFRA1, GLB1L, GOT2, GPAM, GPR183, GPR4, GPRIN3, GPSM3, GREM1, GRK2, GSDMB, GTF2A1, GTF2H3, GTPBP3, HAUS5, HAVCR2, HBA2, HCK, HCLS1, HDGFL3, HDHD2, HHIPL2, HINT3, HK3, HLA-A, HLA-B, HLA-C, HLA-DMA, HLA-F, HMGB2, HMGXB4, HNRNPM, HOMER1, HPS1, HSBP1L1, HSD17B12, HSPA13, HTRA3, ICA1L, IDH1, IGDCC4, IKZF1, IL10RA, IL2RB, IL2RG, IL3RA, IL6, IL6R, IL7R, IMPACT, INPP4A, INPP5D, INPP5J, INTS11, INTS3, INTS6L, IRF3, IRF5, IRF8, IRS2, IRX3, ITFG1, ITGA4, ITGAL, ITGAM, ITGAX, ITGB2, ITK, ITPRIP, JAML, JCHAIN, KCNAB2, KCNK13, KCTD21, KDM5C, KDM5D, KDM6A, KHDRBS2, KIF1A, KIF3B, KLHDC7A, KLHL21, KLHL6, KLHL8, KMT5C, KNTC1, KRT80, LAIR1, LAPTM5, LAT2, LCAT, LCP1, LEMD2, LILRB4, LIMD1, LMTK1, LPAR2, LPAR5, LPL, LRG1, LRRC37B, LSM5, LTB4R, LUZP1, LYST, LYZ, LZIC, MACROH2A2, MAGOHB, MAL, MANSC1, MAP3K7CL, MAP4K1, MAP6, MAP9, MAX, MCM4, MCMBP, MCU, MDH1B, MED25, MED4, MEST, MFAP3L, MICAL1, MID1, MKNK1, MLXIPL, MOXD1, MPST, MRPL42, MRS2, MS4A4A, MS4A6A, MS4A7, MSL3, MSR1, MT-ND6, MT1H, MTMR6, MYCL, MYEF2, MYH11, MYO1F, MYO5A, MYO9B, MYOC, N4BP2L1, NAA15, NADSYN1, NAGK, NAP1L5, NAPSA, NARF, NBPF1, NCBP2, NCF2, NCF4, NCKAP1L, NDC1, NDUFA6, NEDD4L, NEIL1, NEMP1, NFASC, NFE2L3, NGFR, NIP7, NLGN4Y, NLRP1, NLRP2, NOL3, NOL4, NOLC1, NOMO1, NOVA1, NOX4, NPL, NSF, NSUN4, NUDT4, NUFIP1, OAZ2, OBSCN, OCEL1, OCIAD1, OFD1, OGA, OGDHL, OGT, OSCP1, P2RY8, PAFAH1B2, PAICS, PAK1IP1, PALS1, PAPPA, PARP15, PARVG, PAXIP1, PCED1B, PCSK2, PDE4D, PDE4DIP, PDK4, PDP1, PDXK, PDZD8, PECR, PELI2, PEX3, PGAP4, PGGHG, PGGT1B, PHGDH, PHLDB3, PIGK, PIGX, PIK3AP1, PIK3CD, PIK3IP1, PIK3R3, PIK3R5, PIM2, PKIG, PLAU, PLB1, PLCB2, PLCXD1, PLCXD3, PLEK, PLEKHF1, PLEKHF2, PLEKHO1, PLPP3, PLXDC1, PMM1, PNO1, PNPLA4, POFUT1, POGLUT3, POLE, PPARG, PPM1K, PPP1R13L, PPP1R14C, PPP2R3B, PRKAB2, PRKAR1A, PRKCB, PRKCZ, PRKX, PRPH2, PSTPIP1, PTAFR, PTPN11, PTPRC, PTPRG, PTPRN2, PTS, PUDP, QRSL1, RAB2A, RAB40C, RABL3, RADIL, RAI1, RANBP17, RAP2B, RASA2, RASAL3, RASSF4, RBBP9, RBP5, RBPMS2, RCN2, RDX, RENBP, RETREG3, RGS1, RHBDF2, RHNO1, RHOBTB1, RIC8B, RIPOR2, RNASE6, RND1, RNF11, RNF135, RNF166, RNPEPL1, RPAP3, RPGRIP1L, RPL7L1, RPS4X, RPS4Y1, RSPO4, RTN2, RUBCN, RUVBL1, RWDD4, S100A13, SASH3, SCG5, SCO2, SCOC, SDCCAG8, SDHD, SELE, SELENON, SELENOT, SELPLG, SEMA4B, SEMA4D, SEMA6C, SENP1, SEPHS1, SFMBT2, SFT2D2, SFXN3, SFXN4, SGF29, SGSH, SH3BP5L, SH3GLB1, SHISA3, SIAE, SIAH2, SIGLEC1, SIGLEC10, SLC11A1, SLC16A11, SLC16A9, SLC19A1, SLC1A3, SLC25A4, SLC25A6, SLC30A5, SLC30A9, SLC44A2, SLC44A4, SLC44A5, SLC49A4, SLC7A1, SLC7A7, SLFN13, SLITRK5, SMAP2, SMARCA1, SMARCE1, SMC1A, SNX30, SNX33, SP140L, SPG7, SPI1, SPP1, SRFBP1, SRPK1, SRRM3, SS18L1, SSX2IP, STAB1, STAT2, STAT6, STC1, STK17B, STK32C, STOM, STS, STX18, SUCLA2, SVIP, SYAP1, SYNDIG1, TAF13, TAX1BP1, TBC1D10C, TBC1D17, TBXAS1, TCEAL2, TCEANC, TCF7, TCIRG1, TCTN1, TESC, TFAM, TFAP2C, TFDP1, TFRC, TGIF1, THAP4, THBD, THEMIS2, TLR2, TMC8, TMEM185B, TMEM231, TMEM248, TMEM268, TMEM33, TMEM9B, TMX4, TOP6BL, TOR1A, TOR1AIP1, TP53INP1, TRAF3IP3, TRAF5, TRAPPC13, TRAPPC2, TRIM11, TRMT6, TRNAU1AP, TRPM2, TSLIG3B, TTC19, TTC39B, TTC39C, TTPAL, TWSG1, TXLNG, TXNDC15, TXNRD3, TYK2, TYROBP, UAP1L1, UBA1, UBE2V2, UBFD1, UBQLN2, ULK3, UNC13D, UNC93B1, UPRT, USP9X, USP9Y, UTY, VARS2, VAT1L, VAV1, VBP1, VSIG10, VSIG4, VSTM4, WAS, WASL, WDFY4, WDR3, WDR91, WHRN, WNK2, YES1, YPEL3, ZAP70, ZBED1, ZBTB18, ZBTB34, ZBTB7C, ZCCHC12, ZCCHC2, ZDHHC5, ZFAT, ZFX, ZFY, ZNF133, ZNF182, ZNF224, ZNF266, ZNF525, ZNF581, ZNF582, ZNF682, ZNF7, ZNF75A, ZNF875, ZRSR2

Column: Table_1.XLSX-Table5-Differentially_expressed_genes_between_tumour_and_matched-normal_tissues_TCGA_in_males_and_females_thyroid
Caption: and 55 SBGs in the tumor, of which 32 were common (Figures 2A,C and **Supplementary Table S1**)  Click here for additional data file
Genes (1595): AAK1, ABCA10, ABCA6, ABCA8, ABCA9, ABCC3, ABCC4, ABCC8, ABCG1, ABHD17C, ABI3, ABI3BP, ABR, ABTB2, ABTB3, ACACB, ACOT11, ACOT7, ACSL5, ACSM5, ACTA2, ACTN1, ADAM15, ADAM22, ADAM33, ADAMTS10, ADAMTS2, ADAMTS4, ADAMTS5, ADAMTS7, ADAMTS9, ADAP2, ADD3, ADGRA3, ADGRE5, ADGRG2, ADGRL2, ADGRV1, ADH1B, ADK, ADM, ADM2, ADORA1, AFF2, AGPAT4, AGRN, AGT, AGTR1, AHNAK2, AHR, AIF1, AIF1L, AJAP1, AK1, AKAP12, AKR1C1, AKR1C2, AKR1E2, ALDH1A1, ALDH1A2, ALDH1A3, ALDH1B1, ALDH3B1, ALOX15B, ALOX5, ALOX5AP, ALPL, ALS2CL, AMIGO2, ANGPTL1, ANGPTL2, ANGPTL4, ANK2, ANK3, ANKRD13D, ANKRD18A, ANKRD37, ANKRD65, ANKRD9, ANKS1B, ANO5, ANPEP, ANTXR1, ANXA1, ANXA2, AOX1, AP1S3, APLNR, APOC1, APOD, APOE, APOL1, AQP4, AR, ARAP2, ARHGAP19, ARHGAP20, ARHGAP24, ARHGAP28, ARHGAP6, ARHGDIB, ARHGEF2, ARHGEF28, ARHGEF37, ARHGEF38, ARMCX3, ARMCX6, ARRDC2, ARSJ, ART4, ASPH, ASPNAT, ASXL3, ATF3, ATIC, ATP10A, ATP10D, ATP11A, ATP2C2, ATP7B, AUTS2, AVEN, AVPR1A, AXIN2, B3GALT5, B3GAT1, B3GNT7, B4GALNT3, BAG3, BAIAP2, BAIAP3, BASP1, BAX, BBC3, BBLN, BBOX1, BCAT1, BCL11A, BCL11B, BCL2, BCL2L1, BCL2L11, BCL3, BCO2, BEX1, BHLHE40, BHLHE41, BICDL2, BID, BLNK, BMAL1, BMERB1, BMP1, BMP2, BMP8A, BNIPL, C10orf95, C12orf75, C14orf132, C16orf46, C16orf86, C16orf89, C1QA, C1QB, C1QC, C1QTNF6, C1QTNF7, C1R, C1S, C1orf115, C1orf116, C1orf162, C1orf216, C1orf54, C2CD4B, C2CD4C, C3, C3AR1, C3orf52, C4A, C7, CA11, CA12, CA2, CA4, CACNA1D, CACNA2D1, CACNB1, CACNB4, CALCA, CAMK1D, CAMK2N1, CAPN6, CARD11, CARMIL2, CARNS1, CARTPT, CASZ1, CAVIN2, CBLN1, CBR3, CCDC110, CCDC117, CCDC121, CCDC146, CCDC170, CCDC74A, CCDC85A, CCDC85B, CCDC88C, CCDC9B, CCL19, CCL2, CCL21, CCL28, CCM2, CCN1, CCN2, CCN5, CCND1, CCND2, CCND3, CCR7, CD109, CD14, CD151, CD22, CD247, CD276, CD320, CD37, CD38, CD3E, CD4, CD44, CD55, CD63, CD69, CD74, CD8A, CD96, CDA, CDADC1, CDC14B, CDC25B, CDC42BPG, CDC42EP1, CDC42EP3, CDC42EP5, CDH11, CDH13, CDH16, CDH24, CDH3, CDH6, CDHR3, CDKN1A, CDON, CDR2L, CECR2, CEMIP, CEP126, CFAP221, CFAP43, CFAP46, CFAP54, CFAP96, CFD, CFI, CGNL1, CH25H, CHI3L1, CHPT1, CHRDL1, CHRNA4, CHST11, CHST2, CIART, CITED2, CITED4, CKLF, CLCF1, CLCNKA, CLCNKB, CLDN1, CLDN8, CLEC14A, CLEC2B, CLEC7A, CLIC1, CLIP3, CLMN, CLSTN2, CLTCL1, CLU, CLUL1, CMTM3, CNTFR, CNTN1, CNTN3, CNTN5, CNTNAP1, COL1A1, COL1A2, COL21A1, COL23A1, COL25A1, COL27A1, COL3A1, COL4A1, COL5A1, COL5A2, COL5A3, COL7A1, COL8A1, COL8A2, COL9A3, COLEC12, COMP, CORO1C, CORO2A, CORO2B, COX4I2, COXFA4L2, CP, CPAP, CPEB3, CPED1, CPM, CPNE2, CPQ, CPS1, CPT1C, CPXM1, CPXM2, CRABP1, CRABP2, CRACDL, CRACR2B, CREB5, CRISPLD1, CRLF1, CRTAC1, CRYAB, CRYBG3, CSF1R, CSF3R, CSGALNACT1, CSPG4, CST6, CTH, CTHRC1, CTSA, CTSB, CTSC, CTSD, CTSH, CTSS, CTTNBP2, CUX2, CWH43, CX3CL1, CXCL12, CXCL14, CXCL16, CXCL8, CXCR4, CXXC4, CXXC5, CYB5D1, CYBA, CYBRD1, CYP17A1, CYP1B1, CYP26B1, CYP4B1, CYP7B1, CYTH3, CYTIP, DACT1, DAPK2, DAPL1, DCBLD2, DCN, DDB2, DDIT4, DDR2, DDX25, DENND6A, DEPTOR, DES, DGCR6, DGKG, DGKI, DHRS3, DIO1, DIO2, DIP2C, DIRAS2, DIRAS3, DIXDC1, DLC1, DLEC1, DLG2, DLG4, DLL4, DMD, DNAAF1, DNAH6, DNAH7, DNAJB1, DNAJB4, DNALI1, DNASE1L2, DOCK9, DOK4, DOK5, DPP4, DPP6, DPT, DPY19L1, DPY19L2, DPYSL3, DRAM1, DRC9, DSC2, DSEL, DTX4, DUSP1, DUSP15, DUSP4, DUSP5, DUSP6, DVL1, DYNC2H1, DYSF, ECE1, ECM1, EDA2R, EDARADD, EDIL3, EDN3, EFEMP1, EFHC2, EFHD2, EFNA5, EGLN3, EGR1, EGR2, EGR3, EHBP1L1, EHD2, EIF4EBP1, ELAPOR1, ELF3, ELF4, ELL2, ELMO1, ELOVL6, EMILIN2, EML1, EML6, EMP2, EMP3, ENC1, ENDOD1, ENG, ENPP1, ENTPD1, ENTREP2, EPB41L3, EPHA2, EPHA3, EPHA4, EPHA5, EPHB1, EPHB3, EPOR, EPS8, ERAP2, ERBB3, ERBB4, ERFE, ERO1B, ERP27, ESM1, ESRRG, ETHE1, ETNK2, ETV1, ETV4, ETV5, EVA1B, EVPL, EYA2, EYA4, EZH2, F10, F2R, FABP4, FAHD2A, FAM110A, FAM124A, FAM13C, FAM167A, FAM167B, FAM169A, FAM171A2, FAM180B, FAM20A, FAM20C, FAM234B, FAM3B, FAM43A, FANCI, FAP, FAS, FAT4, FAXDC2, FBLN1, FBLN2, FBLN5, FBLN7, FBN3, FBXO2, FBXO30, FBXO41, FCER1G, FCGR2A, FCGR3A, FCMR, FCN3, FERMT1, FGD2, FGF1, FGF13, FGF7, FGFR2, FGFR3, FGL2, FGR, FHDC1, FHL1, FHL2, FHL3, FHOD1, FIBIN, FJX1, FLNA, FLNC, FLRT1, FLRT2, FLRT3, FLVCR2, FMNL1, FMO2, FMOD, FN1, FNDC1, FNDC4, FOS, FOSB, FOSL1, FOXA2, FOXJ1, FOXP2, FOXQ1, FPR1, FRAS1, FREM2, FRMD3, FRMPD3, FSTL3, FUOM, FXYD5, FYN, FZD5, FZD8, G0S2, GABBR2, GABRB3, GAL3ST4, GALE, GALNT7, GALNT9, GARNL3, GAS1, GATM, GBP1, GBP2, GBP3, GCSAM, GCSH, GDF15, GFRA1, GFRA2, GFUS, GGCT, GHR, GIPC3, GJA4, GJC1, GLDC, GLI3, GLIS3, GLT8D2, GNA14, GNAI1, GNLY, GOLGA8A, GOLGA8B, GOLGA8M, GOLGA8N, GOLGA8R, GPAT3, GPC3, GPM6A, GPM6B, GPR132, GPR153, GPR155, GPR162, GPR173, GPR183, GPR4, GPR83, GPRC5B, GPSM1, GPX1, GPX4, GRAMD1A, GRAMD2A, GRB14, GRB7, GRIK4, GRIN2C, GRK1, GSDMB, GSTM3, GSTM5, GUCY1B1, GULP1, H2AX, HACD1, HAGHL, HAP1, HAPLN3, HAS3, HAVCR2, HBA2, HBB, HCFC1R1, HCK, HDAC4, HDAC9, HELLS, HES4, HEY2, HFM1, HGD, HGF, HHIPL2, HIF3A, HIP1, HK3, HKDC1, HLA-A, HLA-B, HLA-C, HLA-DPA1, HLA-DPB1, HLA-DQA1, HLA-DQB1, HLA-DRA, HLA-DRB1, HLA-DRB5, HLA-F, HLF, HLX, HMCN2, HMGA1, HMOX1, HPN, HRH1, HSD11B2, HSD17B6, HSD3B7, HSPA12A, HSPB6, HSPB7, HSPB8, HTRA3, HYAL2, HYDIN, HYOU1, ICAM1, ICAM5, ID3, ID4, IDO1, IER2, IER5, IER5L, IFI27, IFIT3, IFT70A, IFT70B, IFTAP, IGF2BP2, IGFBP2, IGFBP3, IGFBP5, IGFBP6, IGSF1, IGSF10, IGSF3, IGSF9, IGSF9B, IKZF1, IL15RA, IL16, IL17RD, IL18R1, IL1RAP, IL27RA, IL33, IL33R, IL7R, IMPA2, INF2, INHBA, INHBB, INMT, INPP5D, INSR, IP6K3, IPCEF1, IQCH, IQGAP2, IRAG2, IRAK2, IRF5, IRF8, IRS1, IRX2, ISG15, ISM1, ISYNA1, ITGA2, ITGA3, ITGA7, ITGAL, ITGAM, ITGAX, ITGB2, ITGB4, ITGB7, ITK, ITM2A, ITPR1, IYD, JAG2, JAK3, JAML, JPT1, JUN, KATNAL2, KBTBD11, KCNAB1, KCNIP3, KCNIP4, KCNK15, KCNK2, KCNK5, KCNQ3, KCNS3, KCTD16, KCTD8, KHDRBS2, KIAA1614, KIF12, KIF19, KIF1A, KIF21B, KIT, KL, KLF15, KLF16, KLF6, KLHL17, KLHL3, KLHL8, KLK2, KLK4, KRT19, KRT80, KSR1, KY, L3MBTL4, LAD1, LAGE3, LAMA2, LAMB3, LAMC2, LAMP3, LASP1, LAYN, LCK, LCN12, LCN2, LDHD, LDLR, LDLRAD3, LGALS1, LGALS3, LGALS9, LGI3, LIF, LIFR, LILRB2, LILRB4, LIMK1, LIN7A, LINGO1, LINGO2, LIPG, LIX1, LMO3, LMOD1, LONRF2, LONRF3, LOXL1, LOXL2, LPAR1, LPAR5, LPL, LRG1, LRIG1, LRP1B, LRP2, LRP4, LRP8, LRRC15, LRRC2, LRRC7, LRRC75A, LRRIQ1, LRRK2, LSR, LTBP1, LTF, LURAP1L, LY6E, LYPLA2, LYVE1, LZTS1, MAB21L2, MACC1, MACROD2, MAD2L2, MAFB, MAGI2, MALL, MAMDC2, MAMLD1, MAN1A1, MAOB, MAP2, MAP3K6, MAP3K8, MAP4K4, MAPK12, MAPK13, MAPK4, MATN2, MBOAT2, MCAM, MCTP2, MCUB, MDFI, MDH1B, MDK, ME1, ME3, MECOM, MEDAG, MEGF9, MEIS1, MELTF, MEOX2, MET, MEX3D, MFAP2, MFAP3L, MFAP4, MFAP5, MFGE8, MGAT3, MGAT4B, MICAL1, MICAL2, MICAL3, MICALL2, MID1, MIOX, MLF1, MLXIPL, MMP14, MMP16, MMP9, MMRN1, MOB3B, MPPED2, MPZL2, MPZL3, MRC2, MRGPRF, MROH2A, MROH6, MROH7, MRPL14, MS4A4A, MS4A6A, MS4A7, MSC, MSN, MSR1, MST1R, MT1F, MT1G, MT1H, MT1M, MTARC1, MTARC2, MTHFD1L, MTMR11, MTUS1, MUC1, MVP, MXRA5, MXRA8, MYADM, MYCN, MYEF2, MYH10, MYH11, MYO1G, MYOC, NAB2, NABP1, NAPRT, NAPSA, NBEAL1, NCAM1, NCF2, NCMAP, NEB, NEBL, NECTIN1, NEGR1, NELL2, NETO2, NEXN, NFAM1, NFATC1, NFATC2, NFATC4, NFE2L3, NGFR, NHSL2, NID1, NKX6-1, NMB, NMNAT3, NOD1, NOL4, NOS3, NOTCH3, NOX4, NPC1, NPC2, NPDC1, NPR3, NPTXR, NR1D1, NR4A1, NR4A3, NRARP, NRCAM, NRGN, NRIP1, NRP2, NRROS, NRXN2, NT5E, NTN1, NTRK3, NUAK2, NUGGC, NUPR1, NUPR2, NWD1, NXN, OCA2, OCIAD2, ODAM, OGDHL, OGN, OLFM1, OLFM2, OLFML1, OMD, OPHN1, OR2W3, OSBPL6, OSR1, OTOS, P2RY6, P4HA2, PAFAH1B3, PAIP2B, PAK3, PALM, PALM3, PANK1, PAPLN, PAPPA, PAPSS2, PAQR6, PARP14, PASK, PBX3, PBX4, PC, PCDH12, PCDH17, PCDH9, PCED1B, PCLO, PCNX2, PCOLCE2, PCP4, PCSK2, PDE10A, PDE11A, PDE1C, PDE4C, PDE4D, PDE5A, PDE9A, PDGFA, PDGFB, PDGFRA, PDLIM1, PDLIM3, PDLIM4, PDLIM7, PDPN, PEG3, PELI1, PERP, PFKFB2, PFKFB3, PGAP4, PGAP6, PGF, PGM5, PGR, PHETA1, PHEX, PHLDA2, PHLDA3, PHLDB2, PHYHIP, PI16, PID1, PIEZO2, PILRA, PKHD1L1, PKIA, PKNOX2, PLA2G4F, PLA2G7, PLA2R1, PLAC9, PLAG1, PLAU, PLAUR, PLB1, PLCD1, PLCD3, PLCH1, PLCXD3, PLD3, PLEKHA4, PLEKHA6, PLEKHD1, PLEKHG1, PLEKHG2, PLEKHG4, PLEKHG4B, PLEKHG5, PLEKHH1, PLEKHM3, PLIN2, PLK2, PLK3, PLP2, PLPP2, PLSCR4, PLXDC1, PLXNA3, PLXNA4, PLXNC1, PLXND1, PMEPA1, PNP, PODN, POLI, PON2, POSTN, POU2F3, PPARGC1A, PPL, PPM1L, PPP1R13L, PPP1R14B, PPP1R16B, PRDM1, PRDM16, PRELID3A, PRELP, PREX2, PRICKLE1, PRKCA, PRKCE, PRKCQ, PRKG1, PRKX, PROS1, PROX1, PRR15L, PRRG3, PRRX1, PRSS22, PRSS23, PRTG, PSD3, PSMB8, PSMB9, PTCH2, PTGDS, PTGIS, PTK2B, PTP4A3, PTPN4, PTPRC, PTPRE, PTPRQ, PTPRU, PWWP3B, PXDN, PYGM, QSOX1, RAB15, RAB23, RAB27A, RAB34, RAC2, RAD23B, RADIL, RADX, RAMP1, RANBP3L, RAP1GAP, RAPGEF5, RAPGEFL1, RAPH1, RARA, RARB, RARG, RASD1, RASD2, RASGEF1B, RASGRP2, RASSF6, RASSF9, RBM20, RCAN1, RCAN2, REC8, RELN, RELT, RENBP, RET, RGS11, RGS16, RGS17, RGS2, RGS4, RHBDF1, RHOBTB3, RIMS4, RIN1, RINL, RIPOR2, RIPOR3, RNF150, RNF24, ROBO3, ROM1, ROR2, RPS6KA5, RPS6KA6, RRAD, RRAS, RSPO3, RSPO4, RTN1, RTN2, RTN4R, RUNDC3A, RUNX1, RUNX1T1, RUNX2, RUNX3, RYR1, RYR2, S100A10, S100A11, S100A13, S100A16, S100A2, S100A4, S100A6, S100A9, SACK1B, SALL4, SAMD1, SAMD11, SAMD4A, SAMD5, SASH1, SBSPON, SCARA5, SCD, SCG5, SCML2, SCN1B, SCN3B, SCNN1B, SCNN1D, SCUBE3, SDC1, SDC2, SDC3, SDC4, SDK1, SDK2, SEC14L2, SEL1L3, SELENBP1, SELENOV, SELL, SELP, SELPLG, SEMA3D, SEMA3F, SEMA4C, SEMA6B, SEMA6D, SEMA7A, SEPTIN9, SERGEF, SERHL2, SERINC2, SERPINA1, SERPINA5, SERPINE1, SERPINH1, SERTM1, SESN3, SETBP1, SFRP1, SFTPB, SFXN3, SGCD, SGIP1, SGPP2, SH2D4A, SH2D6, SH3BGRL3, SH3BP1, SH3BP5, SH3GL1, SH3RF1, SHANK2, SHF, SHISA3, SHMT2, SHPRH, SHROOM1, SHROOM4, SIGLEC1, SIPA1, SIPA1L2, SLC14A1, SLC16A12, SLC16A2, SLC17A9, SLC1A1, SLC1A3, SLC1A5, SLC20A1, SLC24A3, SLC25A15, SLC25A25, SLC25A33, SLC25A37, SLC26A4, SLC26A7, SLC26A9, SLC27A6, SLC29A4, SLC2A13, SLC30A2, SLC34A2, SLC35F2, SLC38A1, SLC39A14, SLC43A1, SLC47A1, SLC4A4, SLC5A5, SLC5A8, SLC60A1, SLC67A1, SLC7A5, SLC7A6, SLC9A5, SLCO4A1, SLITRK5, SLPI, SMAD9, SMIM1, SMIM10, SMIM10L2A, SMIM10L2B, SMIM29, SMOC2, SNAI1, SNAPC2, SNCA, SNCG, SNTA1, SNX22, SNX25, SOD3, SORBS2, SORD, SOX18, SOX4, SOX5, SPAG5, SPARC, SPATA18, SPECC1, SPHK1, SPI1, SPINK5, SPINT1, SPIRE2, SPMIP8, SPOCK1, SPOCK2, SPP1, SPRY1, SPRY4, SPSB1, SPX, SREBF1, SRF, SRL, SRPX, SRRM3, SSBP4, SSC4D, ST3GAL5, ST8SIA1, ST8SIA4, STAB2, STARD13, STAT4, STEAP2, STING1, STK32A, STMN1, STOX2, STRADB, STX11, STXBP5L, SUCNR1, SULT1C4, SUSD1, SV2A, SVEP1, SYDE2, SYNDIG1, SYNE1, SYNGR2, SYT7, SYTL1, SYTL3, TACC2, TACSTD2, TAGLN2, TAP1, TAX1BP3, TBC1D2, TBC1D4, TBX1, TBX22, TBXA2R, TBXAS1, TC2N, TCEAL2, TCERG1L, TCF7L1, TCIM, TCIRG1, TDRD10, TDRD6, TDRD9, TENM1, TENM3, TENM4, TENT5B, TENT5C, TESC, TFCP2L1, TFF3, TFPI, TG, TGFA, TGFB1, TGFB1I1, TGFBI, TGFBR1, TGFBR3, TGM1, TGM2, THBS1, THBS4, TIAM1, TIMP1, TIMP3, TIPARP, TIPE3, TLE1, TLE4, TLR2, TM4SF1, TMC6, TMC8, TMEM100, TMEM108, TMEM117, TMEM119, TMEM132A, TMEM132B, TMEM139, TMEM164, TMEM170B, TMEM171, TMEM176A, TMEM176B, TMEM178A, TMEM178B, TMEM200A, TMEM220, TMEM267, TMEM41A, TMEM44, TMEM51, TMEM59L, TMEM63B, TMEM98, TMIGD3, TMOD1, TMPRSS3, TMSB10, TMSB4X, TNC, TNFAIP2, TNFRSF10B, TNFRSF11B, TNFRSF12A, TNFRSF19, TNFRSF1A, TNFRSF1B, TNFRSF21, TNFRSF25, TNFRSF4, TNIK, TNS1, TNS3, TNXB, TOB1, TOP6BL, TOR4A, TP53INP2, TPD52L1, TPO, TRAF3IP3, TRIB2, TRIM14, TRIM2, TRIM22, TRIM47, TRMT9B, TRNP1, TRPM2, TRPM3, TSC22D1, TSHZ3, TSPAN11, TSPAN2, TSPAN33, TSPAN5, TTC39A, TTC39B, TTLL7, TTYH2, TUB, TUBA1A, TUBA4A, TUSC3, TYRO3, TYROBP, UBE2QL1, UBTD1, UCP2, UGT8, UNC13C, UNC13D, UNC5B, UNC5CL, UNC80, UPP1, USP37, USP49, USP51, USP54, UST, VANGL1, VASH1, VASN, VASP, VCAN, VGLL3, VIT, VLDLR, VWA1, WARS1, WASF3, WDR17, WDR31, WDR72, WFS1, WNK2, WNT11, WNT3, WNT4, WNT5A, WSCD2, WTIP, WWOX, XPR1, ZAP70, ZBTB16, ZBTB21, ZCCHC12, ZDHHC11B, ZFP36L1, ZFP36L2, ZFPM2, ZFYVE19, ZMAT3, ZMAT4, ZNF536, ZNF581, ZNF737, ZNF804B, ZSCAN31, ZYX
